Paper: PMC11190704
Gene lists read by software from the paper's tables and supplementary files (Rummagene). Names were converted to human gene symbols, whatever the organism studied; row order is not kept.

Column: main.nxml-Table_2-Gene_name
Genes (17): GPR25, PIGY, VCAN, NPR3, ISL2, NOX4, MALL, ACTN2, HSPA2, SACS, AHNAK2, HSPB9, NKX2-5, FGF9, KDM1A, GATA3, FGF19
